Paper: PMC9672844
Gene lists read by software from the paper's tables and supplementary files (Rummagene). Names were converted to human gene symbols, whatever the organism studied; row order is not kept.

Column: Table_1.docx-0-Genes
Caption: Diagnostics, USA with SYBR Green PCR Master Mix. The primer sequences are listed in **Supplementary Table S1**  Click here for additional data file
Genes (19): CD63, CLU, DNAI1, EQTN, ERO1B, GAPDH, JAM2, LAMA2, LAMA3, LAMB1, LRP1, LTBP4, MRC1, NES, NPTN, SIRPA, STIM1, SUN1, SUN2
